Gene lists read by software from the paper's tables and supplementary files (Rummagene). Names were converted to human gene symbols, whatever the organism studied; row order is not kept.

Genes (5): ACSL1 FASN HMGCR PNPLA2 SCD
Column: 12935_2023_Article_3194.nxml--Metabolism-related_enzyme
Caption: following four types of cancer: CC, liver cancer, intrahepatic cholangiocarcinoma (ICC), and PC (Fig. **2**)  LncRNAs involved in the regulation of lipid metabolism of gastrointestinal cancer cellsFASNSCDACSL1ATGLFASN, ACC, SCDFASN, ACC, SCD1CPT, ACSCPTHMGCR

Paper: PMC10770979
